Paper: PMC8460439
Source: Rummagene, which extracts columns of genes from supplementary tables. Genes are given as human symbols even where the study used another organism, and not in the table's order.

Column: 41388_2021_Article_1952.nxml--Target_gene
Genes (16): BCL2 CCL3 CD48 CEBPA CSF2 CSF3R FOXO1 GFI1 IL3 LAT2 NF1 OGG1 PAX5 POU4F1 RASSF2 TCEAL1
